Paper: PMC2669130
Source: Rummagene, which extracts columns of genes from supplementary tables. Genes are given as human symbols even where the study used another organism, and not in the table's order.

Column: pone.0005360.s006.xls-SNP_results-Unnamed_1; pone.0005360.s006.xls-NHL_by_study-Unnamed_1; pone.0005360.s006.xls-Subtypes_by_study-Unnamed_1; pone.0005360.s005.xls-SNP_results-Unnamed_1; pone.0005360.s005.xls-NHL_by_study-Unnamed_1; and 1 more
Caption: Data for all SNPs by NHL subtype are shown in Supplemental Materials (**Table S6**)  Supplemental Table 6(2.33 MB XLS)  Click here for additional data file
Genes (77): ANO1, C3, CD27, CD40, CD70, CFLAR, CHMP7, CHUK, CLASRP, CLDN9, CLPTM1, CWF19L1, DKK4, ESPN, FADD, FAS, FASLG, GBF1, HSP90AB1, IKBKB, IRF4, LST1, LTA, LTBR, MANBA, NDUFB3, NFKB1, NFKB2, NFKBIA, NFKBIE, NFKBIL1, NFRKB, NOL3, PLEKHG5, PRDM10, PSD, RCOR3, REL, RELA, RELB, RHOBTB2, SCNN1A, SENP3, SIPA1, SLC35B2, SNX29, TANK, TAPBPL, THOC6, TMEM45B, TNF, TNFRSF10A, TNFRSF10B, TNFRSF10C, TNFRSF10D, TNFRSF12A, TNFRSF13B, TNFRSF13C, TNFRSF14, TNFRSF17, TNFRSF1A, TNFRSF1B, TNFRSF25, TNFRSF8, TNFRSF9, TNFSF10, TNFSF12, TNFSF13B, TNFSF14, TNFSF18, TNFSF4, TNFSF8, TNFSF9, TRADD, TRAF2, TRAF5, TRAF6

Column: pone.0005360.s006.xls-NHL_by_study-Individual_SNP_results_for_all_NHL_for_pooled_study_population_and_by_study; pone.0005360.s006.xls-Subtypes_by_study-Estimated_OR_95_CI_for_codominant_model_by_NHL_subtype_for_the_pooled_study_population_and_by_study; pone.0005360.s005.xls-SNP_results-Individual_SNP_results_from_pooled_study_population_for_NHL_overall_and_by_subtype; pone.0005360.s005.xls-Subtypes_by_study-Estimated_OR_95_CI_for_codominant_model_by_NHL_subtype_for_the_pooled_study_population_and_by_study
Caption: Data for all SNPs by NHL subtype are shown in Supplemental Materials (**Table S6**)  Supplemental Table 6(2.33 MB XLS)  Click here for additional data file
Genes (37): CD40, CD70, CFLAR, CHUK, FADD, FAS, FASLG, IKBKB, IRF4, NFKB1, NFKB2, NFKBIA, NFKBIE, NFRKB, REL, RELA, RELB, TANK, TNFRSF12A, TNFRSF13B, TNFRSF13C, TNFRSF14, TNFRSF17, TNFRSF25, TNFRSF9, TNFSF10, TNFSF12, TNFSF13B, TNFSF14, TNFSF18, TNFSF4, TNFSF8, TNFSF9, TRADD, TRAF2, TRAF5, TRAF6
